Paper: PMC4590830
Source: Rummagene, which extracts columns of genes from supplementary tables. Genes are given as human symbols even where the study used another organism, and not in the table's order.

Column: JPHAR2014-848243.nxml--Batch_number
Caption: drug release follows diffusion mediated Fickian model from the n value (n < 0.45) (**Table 8**)  Release kinetics of metformin HCl controlled release layer (F5–F13)r 2F5F6F7F8F9F10F11F12F13
Genes (8): ATP5PF, F10, F11, F12, F5, F7, F8, F9
